Gene lists read by software from the paper's tables and supplementary files (Rummagene). Names were converted to human gene symbols, whatever the organism studied; row order is not kept.

Genes (7): FN1, GAPDH, IGFBP3, POSTN, THBS1, THBS2, TNC
Column: v1.xml--Primer_Pair

Genes (16): COL16A1, COL1A1, COL1A2, COL4A2, COL7A1, DCN, DPT, FBLN1, FBN1, FN1, IGFBP3, POSTN, THBS1, THBS2, TNC, TNFAIP6
Column: v1.xml-Table_1-Gene_name

Paper: PMC11344656
